Paper: PMC13004670
Gene lists read by software from the paper's tables and supplementary files (Rummagene). Names were converted to human gene symbols, whatever the organism studied; row order is not kept.

Column: 41591_2025_4177_MOESM3_ESM.xlsx-Top_Genes_Per_Cluster-gene
Genes (1555): A1CF, A2M, AADAC, ABCB9, ABHD3, ABRACL, ACADVL, ACAT1, ACAT2, ACOT13, ACP5, ACSL1, ACTB, ACTG1, ADAM28, ADGRE5, ADGRV1, ADH1B, ADH5, ADI1, ADIPOR1, ADK, AFF3, AFP, AGPAT5, AGT, AGXT, AHCY, AHNAK, AHSA1, AHSG, AIM2, AKAP17A, AKAP9, AKR1A1, AKR1C1, AKR1C2, AKR1C3, AKR1C4, ALAS1, ALB, ALDH1A1, ALDH2, ALDOA, ALDOB, AMBP, ANAPC11, ANG, ANKRD28, ANKRD36, ANKRD36B, ANKRD36C, ANKRD37, ANP32B, ANP32E, ANXA2, ANXA5, AP2S1, AP3D1, APCS, APLP2, APMAP, APOA1, APOA2, APOB, APOC1, APOC2, APOC3, APOE, APOH, APOL6, APOM, AQP3, ARF1, ARFGAP1, ARFGAP3, ARG1, ARHGAP24, ARHGAP25, ARHGDIB, ARID5B, ARL4A, ARL4C, ARL4D, ARL6IP1, ARL6IP4, ARL6IP5, ARPC1B, ARPC2, ARPC5, ARSA, ASAH1, ASF1B, ASGR1, ASGR2, ASPH, ASPM, ASRGL1, ASS1, ATAD2, ATF3, ATF4, ATF5, ATF7IP, ATM, ATOSA, ATOX1, ATP13A1, ATP1B1, ATP2B1, ATP5F1A, ATP5F1B, ATP5F1C, ATP5F1D, ATP5IF1, ATP5MC1, ATP5MC3, ATP5ME, ATP5MF, ATP5MG, ATP5MJ, ATP5MK, ATP5PB, ATP5PD, ATP5PF, ATP6V0B, ATP6V0C, ATP6V0E1, AURKA, AURKAIP1, AURKB, AZGP1, B4GALT1, BAAT, BACH2, BAG3, BANF1, BASP1, BCAS2, BCAS4, BCL2A1, BCL2L11, BCL2L12, BCL7A, BEX3, BHLHE41, BHMT, BHMT2, BIRC3, BIRC5, BLK, BLOC1S2, BLVRB, BNIP3, BOLA3, BRCA1, BRD2, BRI3, BRI3BP, BSG, BST2, BTG1, BTG2, BTLA, BUB1, BUB3, C12orf75, C1R, C1S, C1orf162, C3, C4BPA, C4BPB, CACYBP, CADM1, CALCOCO1, CALD1, CALHM6, CALM2, CALM3, CALR, CALU, CAMK2D, CANX, CAPG, CAPN2, CAPZB, CARHSP1, CARMIL1, CASP10, CASP3, CBR1, CBX3, CCDC107, CCDC124, CCDC144A, CCDC167, CCDC186, CCDC191, CCDC34, CCDC88A, CCDC88B, CCDC88C, CCL3, CCL4, CCNA2, CCNB1, CCNB2, CCND2, CCND3, CCNL1, CCNL2, CCPG1, CCR7, CCT3, CCT5, CD19, CD200, CD22, CD24, CD27, CD320, CD37, CD38, CD44, CD48, CD52, CD53, CD55, CD59, CD63, CD69, CD70, CD72, CD74, CD79A, CD79B, CD82, CD83, CD84, CD86, CD99, CDA, CDC20, CDC25B, CDC42EP3, CDCA3, CDCA5, CDCA7L, CDCA8, CDK1, CDK14, CDK2AP2, CDK4, CDK5RAP3, CDKAL1, CDKN1A, CDKN2A, CDKN2C, CDKN3, CDO1, CDT1, CEBPD, CEMIP2, CENPA, CENPE, CENPF, CENPK, CENPM, CENPN, CENPU, CENPW, CEP128, CERS2, CES1, CFB, CFH, CFL1, CFLAR, CHCHD1, CHCHD10, CHCHD2, CHD2, CHMP1B, CHORDC1, CHPF, CHST15, CHST2, CIAO2B, CIB1, CIMAP1B, CISD2, CISD3, CITED2, CKAP2L, CKAP5, CKS1B, CKS2, CLDN1, CLEC2B, CLEC2D, CLECL1, CLIC1, CLINT1, CLK1, CLMB, CLN8, CLPTM1L, CLSPN, CLTA, CLU, CMC2, CMTM6, CNIH4, CNKSR1, CNN3, COA3, COA4, COA6, COBLL1, COCH, COL19A1, COL6A3, COMMD4, COPB2, COPE, COPG1, COPS6, COPZ1, CORO1A, COTL1, COX17, COX20, COX5A, COX5B, COX6A1, COX6B1, COX6C, COX7A2, COX7B, COX8A, COXFA4, CP, CPB2, CPEB4, CPNE5, CPS1, CREB3L2, CREBZF, CREG1, CRELD2, CREM, CRIP1, CRISP3, CRP, CSKMT, CSNK1E, CSRNP1, CSRP2, CST3, CSTB, CTSC, CTSD, CTSH, CTSL, CUTA, CXCR4, CXCR5, CYB561A3, CYB5A, CYC1, CYP27A1, CYP2C9, CYP3A5, CYRIA, CYTH4, DAAM1, DAD1, DAPP1, DBI, DCTN3, DCXR, DDIT4, DDOST, DDT, DDX21, DDX39A, DDX3X, DECR1, DEDD2, DEK, DENND10, DENND1B, DEPDC1, DERL3, DGKD, DHCR24, DHFR, DLGAP5, DNAAF1, DNAAF2, DNAJA1, DNAJB1, DNAJB11, DNAJB4, DNAJB9, DNAJC1, DNAJC3, DNAJC9, DNMT1, DPP7, DSTN, DTYMK, DUSP1, DUSP2, DUSP23, DUSP4, DUSP5, DUSP9, DUT, DYNC2I2, DYNLL1, DYNLRB1, EBNA1BP2, EBP, EBPL, ECHS1, ECI1, ECI2, EDEM1, EDF1, EFNA1, EGR1, EGR2, EGR3, EHMT1, EI24, EIF1, EIF2AK3, EIF2AK4, EIF4G1, EIF5A, EIF5B, ELF1, ELL2, ELOB, ELOC, EMC9, EMP2, EMP3, ENC1, ENO1, ENTPD4, ENY2, EPHX1, ERGIC3, ERH, ERLEC1, ERN1, ERO1B, ERRFI1, ETFA, ETFB, ETS1, ETV6, EVL, EZH2, EZR, F2, F5, FABP1, FABP5, FADS1, FADS2, FAM174A, FAM3C, FASN, FBH1, FBP1, FBXW7, FCER2, FCGR2B, FCMR, FCRL1, FCRL2, FCRL3, FCRL5, FCRLA, FDPS, FEN1, FGA, FGB, FGG, FGL1, FGR, FH, FKBP11, FKBP14, FKBP1A, FKBP2, FKBP4, FN1, FN3K, FNDC3A, FNDC3B, FOS, FOSB, FOXM1, FOXP1, FTH1, FTL, FUT8, FXYD1, GAB1, GABARAPL2, GADD45A, GADD45B, GALK1, GALNT2, GAMT, GAPDH, GAS6, GATM, GBF1, GBP5, GC, GCHFR, GCSH, GDI2, GGCT, GGH, GINS2, GJB1, GLA, GLCCI1, GLG1, GLMP, GLRX, GLRX5, GLS, GLUD1, GLUL, GMDS, GMNN, GNAS, GNG5, GNL3, GOLGA4, GOLGA8B, GOLGB1, GOT2, GPAA1, GPC3, GPI, GPR18, GPR183, GPX1, GPX3, GPX4, GRAMD1C, GREM1, GRN, GSTA1, GSTA2, GSTK1, GSTM2, GSTO1, GSTP1, GTF3C6, GTSE1, GUCD1, GUK1, H1-0, H1-10, H1-2, H1-3, H1-4, H1-5, H2AC11, H2AC6, H2AC8, H2AJ, H2AX, H2AZ1, H2AZ2, H2BC11, H2BC15, H2BC3, H2BC5, H3-3A, H3-3B, H3C12, H3C2, H4C3, HADH, HAGH, HAL, HAX1, HBB, HCK, HDGF, HDLBP, HELLS, HERC2, HERPUD1, HID1, HIGD2A, HINT1, HINT2, HIPK2, HJURP, HJV, HLA-A, HLA-B, HLA-DMA, HLA-DMB, HLA-DOA, HLA-DPA1, HLA-DPB1, HLA-DQA1, HLA-DQA2, HLA-DQB1, HLA-DRA, HLA-DRB1, HLA-DRB5, HM13, HMCES, HMGA1, HMGB1, HMGB2, HMGB3, HMGCS2, HMGN1, HMGN2, HMGN3, HMMR, HMOX1, HNRNPA1, HNRNPA2B1, HNRNPA3, HNRNPAB, HNRNPH1, HNRNPK, HNRNPUL1, HOPX, HP, HPD, HPGD, HPR, HPX, HRG, HSBP1, HSD17B10, HSH2D, HSP90AA1, HSP90AB1, HSP90B1, HSPA1A, HSPA1B, HSPA4, HSPA5, HSPA6, HSPA8, HSPB1, HSPD1, HSPE1, HSPH1, HVCN1, HYOU1, ICAM1, ID2, ID3, IDH1, IDH2, IDI1, IDS, IER2, IER3, IER5, IFI27, IFI27L1, IFI6, IFITM3, IFRD1, IFT25, IFT57, IGFBP1, IGFBP4, IGLL5, IL10RA, IL1RAP, IL32, IL4R, IL6, IL6R, IL6ST, ILF2, INPP4A, IRAG2, IRF1, IRF3, IRF4, IRF8, ISG15, ISOC2, ITGA6, ITGAX, ITGB1, ITGB2, ITIH1, ITIH2, ITIH3, ITM2C, ITPR2, JCHAIN, JPT1, JSRP1, JTB, JUN, JUNB, JUND, KDELR1, KDELR2, KDM5D, KDM6B, KHK, KIF19, KIF22, KIF23, KIFC1, KLF10, KLF2, KLF3, KLF4, KLF6, KLHDC4, KLHL6, KLK1, KMT2C, KNG1, KNTC1, KPNA2, KRT18, KRT8, KRTCAP2, KYNU, LAGE3, LAMTOR2, LAMTOR5, LAP3, LAPTM5, LAX1, LBH, LBR, LCP1, LDHA, LDHB, LDLR, LDLRAD4, LENG8, LGALS1, LGALS3BP, LIMD2, LITAF, LMAN1, LMAN2, LMNA, LMNB1, LOC102723407, LPCAT4, LPIN1, LRRC59, LRRK1, LSM3, LSM4, LSM5, LSM7, LSP1, LTA4H, LTB, LY6E, LY9, LYN, LYPLAL1, LYST, MACROD2, MACROH2A1, MAD2L1, MAD2L2, MAN1A1, MAN1A2, MAN2C1, MANEA, MANF, MAP3K8, MAPKAPK2, MARCKS, MBNL2, MBOAT1, MBTPS1, MCL1, MCM3, MCM4, MCM6, MCM7, MDH1, MDH2, MDK, MDM2, MEA1, MED29, MEF2A, MEI1, METTL26, MGLL, MGST1, MGST3, MID1IP1, MIDN, MIF, MIS18BP1, MKI67, MLEC, MLKL, MLXIPL, MMAB, MND1, MON2, MORF4L2, MPC2, MPST, MRPL13, MRPL14, MRPL18, MRPL20, MRPL27, MRPL37, MRPL4, MRPL41, MRPL51, MRPL52, MRPL55, MRPL57, MRPS15, MRPS16, MRPS33, MRPS34, MRPS6, MRPS7, MS4A1, MS4A7, MSI2, MSMO1, MT-ATP6, MT-ATP8, MT-CO1, MT-CO2, MT-CYB, MT-ND1, MT-ND2, MT-ND3, MT-ND4L, MT-ND5, MT-ND6, MT1E, MT1X, MT2A, MTCH2, MTDH, MTPN, MTSS1, MXD1, MYADM, MYBL2, MYC, MYDGF, MYL12A, MYL6, MYL6B, MYO1D, MZB1, MZT2A, MZT2B, NAA38, NABP1, NANS, NAPSA, NARF, NASP, NAXE, NCAPG, NCAPH, NCF1, NDC80, NDRG1, NDUFA1, NDUFA12, NDUFA2, NDUFA3, NDUFA6, NDUFA8, NDUFAB1, NDUFAF3, NDUFAF6, NDUFAF8, NDUFB1, NDUFB10, NDUFB11, NDUFB2, NDUFB3, NDUFB4, NDUFB6, NDUFB7, NDUFB9, NDUFC1, NDUFC2, NDUFS3, NDUFS5, NDUFS6, NDUFS7, NDUFS8, NDUFV1, NDUFV2, NEDD8, NEIL1, NEK2, NEK6, NENF, NEU1, NFATC1, NFKBIA, NFKBID, NFKBIZ, NHERF1, NHP2, NIBAN3, NIN, NKTR, NME1, NMRK1, NNMT, NOP10, NOP53, NPM1, NQO2, NR4A1, NR4A2, NR4A3, NRDC, NRROS, NSD3, NSMCE3, NSUN6, NUAK2, NUCB2, NUCKS1, NUDC, NUDT1, NUDT21, NUDT5, NUF2, NUPR1, NUSAP1, NUTF2, NXPE3, OGT, ORM1, ORM2, OSBPL3, OST4, OSTC, P2RX1, P4HB, PA2G4, PABPC4, PAFAH1B3, PAGE2, PAGE5, PAH, PAICS, PAPSS1, PARK7, PAX5, PBK, PCBD1, PCDH9, PCK1, PCK2, PCLAF, PCNA, PDAP1, PDCD5, PDE4B, PDE4D, PDIA4, PDIA6, PDK1, PDK4, PDXDC1, PDXK, PEBP1, PECAM1, PELI1, PERP, PFN1, PGAM1, PGD, PGGHG, PGM3, PGRMC1, PHACTR1, PHB1, PHF19, PHGDH, PHPT1, PHYH, PIEZO1, PIK3CG, PIK3IP1, PIKFYVE, PIM1, PIM2, PIM3, PIN1, PIPOX, PKM, PKMYT1, PLAC8, PLCG2, PLEK, PLEKHA2, PLEKHO1, PLG, PLIN2, PLK1, PLK3, PLP2, PLPP5, PMAIP1, PMVK, PNKD, PNRC1, POC1A, POLD2, POLR1H, POLR2A, POLR2E, POLR2F, POLR2I, POLR2K, POLR2L, POMP, PON2, POP7, POR, POU2F2, PPA1, PPDPF, PPIA, PPIB, PPM1G, PPP1CA, PPP1R10, PPP1R14A, PPP1R15A, PPP1R16A, PRADC1, PRAP1, PRC1, PRDM1, PRDX1, PRDX2, PRDX3, PRDX4, PRDX5, PRDX6, PRELID1, PROC, PRPSAP1, PRPSAP2, PRRG3, PRXL2A, PSAP, PSAT1, PSMA3, PSMA4, PSMA5, PSMA6, PSMA7, PSMB1, PSMB2, PSMB3, PSMB4, PSMB5, PSMB6, PSMB7, PSMB8, PSMB9, PSMC3, PSMC5, PSMD4, PSMD7, PSMD8, PSME1, PSME2, PTGER4, PTGES3, PTGR1, PTK2B, PTMA, PTMS, PTPN1, PTPN6, PTPN7, PTPRC, PTTG1, PXMP2, RAB11FIP1, RAB13, RAB30, RAB31, RAB5IF, RABAC1, RAC1, RAC2, RACK1, RAD21, RAD23B, RAD51AP1, RAD51C, RALY, RAN, RANBP1, RAPGEF1, RARRES2, RASD1, RASGEF1B, RASGRP2, RBKS, RBM25, RBM33, RBM38, RBM39, RBM6, RBP4, RBX1, RCSD1, REL, RER1, RFC4, RGCC, RGS1, RGS2, RHEB, RHEX, RHOB, RHOBTB3, RHOH, RIC1, RIDA, RILPL2, RIN3, RIPOR2, RNASE6, RNASEH2A, RNF149, RNF19A, RNF213, RNF5, ROMO1, RPA3, RPL10A, RPL12, RPL13, RPL14, RPL15, RPL18A, RPL21, RPL26, RPL26L1, RPL27A, RPL29, RPL3, RPL37, RPL37A, RPL39L, RPL7, RPLP1, RPN1, RPN2, RPS11, RPS14, RPS17, RPS18, RPS19, RPS20, RPS23, RPS24, RPS27L, RPS28, RPS29, RPS3, RPS5, RPS9, RPSA, RRBP1, RRM1, RRM2, RTN3, RUBCNL, RUNX1, RUVBL2, S100A10, S100A11, S100A13, S100A4, S100A6, SAC3D1, SAE1, SAMSN1, SAR1B, SARAF, SAT1, SCCPDH, SCD, SCIMP, SCLT1, SDC1, SDC2, SDCBP, SDF2L1, SDHB, SDHC, SEC11A, SEC11C, SEC13, SEC14L1, SEC24A, SEC24D, SEC31A, SEC61A1, SEC61B, SEC61G, SEL1L, SEL1L3, SELENOH, SELENOM, SELENOP, SELENOS, SELL, SEMA7A, SEPHS2, SERF2, SERPINA1, SERPINA6, SERPINC1, SERPIND1, SERPINF1, SERPINF2, SERPING1, SERPINH1, SERTAD1, SESN1, SETDB2, SF1, SF3B6, SGK1, SGO1, SH3BGRL3, SHCBP1, SHMT1, SIGMAR1, SIL1, SIVA1, SKA2, SLAMF7, SLC17A9, SLC25A1, SLC25A3, SLC25A39, SLC25A4, SLC25A5, SLC29A1, SLC2A2, SLC2A3, SLC35B1, SLC38A1, SLC38A10, SLC38A2, SLC38A4, SLC44A1, SLC5A3, SLC7A5, SLIRP, SLPI, SMARCB1, SMC2, SMC4, SMCHD1, SMCO4, SMIM14, SMPDL3B, SMYD3, SNF8, SNRNP25, SNRNP70, SNRPB, SNRPC, SNRPD1, SNRPD2, SNRPD3, SNRPE, SNRPF, SNRPG, SNX2, SNX29, SNX8, SNX9, SOCS3, SOD1, SORD, SOX4, SP100, SPAG4, SPAG5, SPATS2, SPATS2L, SPC25, SPCS1, SPCS2, SPCS3, SPTBN1, SQSTM1, SRGN, SRM, SRP54, SRP9, SRRM2, SRSF2, SRSF3, SRSF7, SRSF9, SSBP1, SSH2, SSNA1, SSPN, SSR1, SSR3, SSR4, SSRP1, SSX1, ST8SIA4, STAG3, STARD5, STAT2, STAT3, STIP1, STK17A, STMN1, STOM, STOML2, STX7, SUB1, SUCLG1, SULT2A1, SUMO2, SUPT5H, SURF4, SWAP70, SYK, SYNE1, SYNE2, SYNGR2, TACC3, TAGAP, TAGLN2, TALDO1, TARS3, TAT, TBCA, TBCEL, TCEA3, TCF25, TCIRG1, TCL1A, TDO2, TECR, TENT5C, TEX9, TF, TFDP1, TFEB, TGIF1, TIMCC, TIMM13, TIMM17A, TIMM8B, TK1, TKT, TLE5, TM4SF4, TM4SF5, TMBIM6, TMCO1, TMED10, TMED2, TMED5, TMED9, TMEM106C, TMEM107, TMEM123, TMEM147, TMEM14A, TMEM14B, TMEM14C, TMEM160, TMEM176A, TMEM176B, TMEM205, TMEM208, TMEM258, TMEM259, TMEM39A, TMEM59, TMEM97, TMPO, TMSB10, TMSB4X, TNF, TNFAIP3, TNFRSF13B, TNFRSF17, TNFRSF1B, TNFSF9, TOMM40, TOMM7, TOP1, TOP2A, TOP6BL, TOR1AIP2, TOR3A, TOX, TP53INP1, TPI1, TPM3, TPST2, TPX2, TRABD, TRAF4, TRAM1, TRAM2, TRAPPC2L, TRIB1, TRIM22, TROAP, TSPAN13, TSPAN3, TSPYL2, TST, TTN, TTR, TUBA1A, TUBA1B, TUBA1C, TUBB, TUBB4B, TUBB6, TUBG1, TUBGCP6, TUFM, TUT4, TXN, TXNDC11, TXNDC15, TXNDC17, TXNDC5, TXNIP, TXNL4A, TYMP, TYMS, UBB, UBC, UBE2C, UBE2J1, UBE2L3, UBE2N, UBE2S, UBE2T, UBL5, UBR2, UBR5, UCP2, UFD1, UGDH, UGT2B4, UGT2B7, UHRF1, UQCC2, UQCR10, UQCR11, UQCRC1, UQCRFS1, UQCRH, UQCRQ, USO1, USP1, USP48, VCP, VDAC1, VDAC2, VDAC3, VEGFA, VIM, VMP1, VPREB3, VPS25, VPS29, VPS37B, VTN, WDR74, WDR83OS, WSB1, XBP1, XRN1, YBX1, YBX3, YIF1A, YIF1B, YME1L1, YPEL3, YPEL5, YWHAB, YWHAE, YWHAH, YWHAQ, ZBP1, ZBTB16, ZBTB32, ZBTB38, ZC3H12A, ZCCHC7, ZDHHC12, ZEB2, ZFAND2A, ZFAND6, ZFP36, ZFP36L1, ZFP36L2, ZNF318, ZNF331, ZNHIT1, ZNRF3, ZRANB2, ZWINT, ZYX
